Source: Rummagene, which extracts columns of genes from supplementary tables. Genes are given as human symbols even where the study used another organism, and not in the table's order.

Genes (13): PIK3R1, SRC, PARP1, AKT1, GSK3B, MMP2, KDR, MET, ABCG2, CDK2, MAP1LC3A, TERT, CDK1
Column: fmed-11-1442071.nxml-Table_2-Protein_name

Paper: PMC11357923
